Paper: PMC9534695
Gene lists read by software from the paper's tables and supplementary files (Rummagene). Names were converted to human gene symbols, whatever the organism studied; row order is not kept.

Column: PPAR2022-7888937.nxml--Unnamed_0
Genes (8): IL1B, NFE2L1, MFN2, HSPA5, TFAM, DDIT3, ANPEP, PPARA
